Paper: PMC6231437
Source: Rummagene, which extracts columns of genes from supplementary tables. Genes are given as human symbols even where the study used another organism, and not in the table's order.

Column: ott-11-7935.nxml--Antibody_name
Caption: The primary antibodies informationTRIM37BCL2BAXAKTp-AKTGAPDH
Genes (5): AKT1 BAX BCL2 GAPDH TRIM37
